Source: Rummagene, which extracts columns of genes from supplementary tables. Genes are given as human symbols even where the study used another organism, and not in the table's order.

Genes (15): ITGB2, CD55, PTPRC, SPON2, PAM, TGFB1, FAM3C, COL4A4, CRTAM, ENG, CALM3, NETO2, CLEC2B, ITGAL, CALR
Column: media-1.pdf-7-Ligand

Genes (16): CD247, CD82, TAP1, ITGAV, SDC2, ADGRG5, APP, ADGRE2, DPP4, TAP2, ITGA5, CD226, PDE1B, PPBP, ILDR2, KLRB1
Column: media-1.pdf-7-Receptor

Genes (15): LRP1B, JAM3, HBEGF, ANGPT1, NECTIN2, ITGB2, EMC1, BMP8B, TGFB2, CD300C, LILRA6, CD55, TSPAN3, S100A8, SPON2
Column: media-1.pdf-8-CD55

Genes (19): ENG, LILRB1, PTPRO, ADGRE2, CD82, ITGB2, ITGA5, CD9, CD53, CD63, CD300E, PRLR, CR1, PVR, PLAUR, BMPR2, ADAM10, ITGAM, CD4
Column: media-1.pdf-8-CR1

Genes (8): TSPAN33, SIGLEC1, NCAM1, ADAM17, LAMB3, COL4A4, SEMA4A, ADAM10
Column: media-1.pdf-9-FCN1

Genes (11): ITGAV, PLXNA2, NOTCH2, CD4, NPTN, CD93, PTPRC, CD151, ADAM10, LILRB1, TSPAN14
Column: media-1.pdf-9-LRP1

Paper: PMC11212991
